Paper: PMC11325012
Source: Rummagene, which extracts columns of genes from supplementary tables. Genes are given as human symbols even where the study used another organism, and not in the table's order.

Column: IJI2024-1057299.nxml-Table_1-Gene_symbol
Genes (16): GHRHR, SSTR2, FGF21, STAT5B, GAPDH, SSTR1, SSTR3, GHRH, GHR, SSTR5, JAK2, SIRT1, B2M, PPIC, SOCS3, HDAC1

Column: IJI2024-1057299.nxml-Table_3-Gene
Genes (6): SSTR1, SSTR3, IRF6, SSTR2, SSTR5, GHRHR

Column: IJI2024-1057299.nxml-Table_4-Gene
Genes (8): SOCS3, FGF21, GHR, IRF6, STAT5B, JAK2, IGF1, SIRT1
